Gene lists read by software from the paper's tables and supplementary files (Rummagene). Names were converted to human gene symbols, whatever the organism studied; row order is not kept.

Genes (7): GAPDH, SOX2, NANOG, GJA1, PTGS2, KLF4, POU5F1
Column: v1.xml-Table_2-Gene

Paper: PMC13518941
